Paper: PMC10326702
Gene lists read by software from the paper's tables and supplementary files (Rummagene). Names were converted to human gene symbols, whatever the organism studied; row order is not kept.

Column: mmc7.xlsx-Table_S9-geneSymbol_nuORFdb; mmc7.xlsx-CTA_Melanoma-geneSymbol_nuORFdb
Caption: Supplemental Table S9
Genes (15): CTNNA1, PRAME, IHO1, ATAD2, ANKRD45, ACRBP, ODF2, SPA17, ROPN1B, ACTG1, BLTP2, GPAT2, TTK, CTNNA2, SPAG9

Column: mmc7.xlsx-Table_S9-geneSymbol; mmc7.xlsx-CTA_Melanoma-geneSymbol
Caption: Supplemental Table S9
Genes (50): DDX53, PBK, MAGEA9, MAGEA10, ROPN1, ODF2, ACRBP, MAGEB2, MAGEA6, MAGEA8, PRAME, TPTE, ARX, TTK, CTAG2, GPAT2, IL13RA2, DMRT1, SPAG4, IHO1, SSX1, SPA17, CTAGE1, DCAF12, CTNNA2, CEP55, POTEE, TSPY2, ATAD2, MAGEC1, TAF7L, CABYR, DDX43, CEP290, MAGEC2, ANKRD45, TMEFF2, SEMG1, TDRD6, TMPRSS12, MAGEB1, GPATCH2, FAM133A, MAGEA4, MAGEA12, MAGEA1, SPAG9, PASD1, MAGEA3, BLTP2

Column: mmc4.xlsx-Table_S4-geneSymbol_nuORFdb; mmc4.xlsx-CTA_A375-geneSymbol_nuORFdb
Caption: Supplemental Table S4
Genes (10): CTNNA1, ODF2, SPAG9, PRELID1, PASD1, ATAD2, RGS22, CTNNA2, TMEM108, MAGEA11

Column: mmc4.xlsx-Table_S4-geneSymbol; mmc4.xlsx-CTA_A375-geneSymbol
Caption: Supplemental Table S4
Genes (38): MAGEC2, TMEM108, MAGEA12, LY6K, SPANXB1, MAGEA6, DMRT1, CTAG2, TTK, MAGEA4, MAGEA1, DCAF12, BLTP2, ATAD2, SPAG1, SPAG9, ARX, ELOVL4, CTNNA2, PRAME, NXF2B, MAGEA2B, CT45A5, FAM133A, CEP290, MAGEA8, MAGEA3, CSAG1, CEP55, PBK, MAGEA10, PASD1, TAF7L, RGS22, MAGEA11, IL13RA2, ODF2, TSPY2

Column: mmc5.xlsx-Table_S7-geneSymbol_nuORFdb; mmc5.xlsx-CTA_PDAC-geneSymbol_nuORFdb
Caption: Supplemental Table S7
Genes (7): BLTP2, SPAG9, ATAD2, CTNNA1, MAGEA11, SPAG1, CTNNA2

Column: mmc5.xlsx-Table_S7-geneSymbol; mmc5.xlsx-CTA_PDAC-geneSymbol
Caption: Supplemental Table S7
Genes (15): BRDT, TULP2, CEP290, TTK, SPAG1, PBK, SPAG9, MAGEA11, BLTP2, ATAD2, OTOA, GPATCH2, CTNNA2, MAGEA2B, CEP55

Column: mmc6.txt--geneSymbol_smorf
Caption: Supplemental Table S8
Genes (65): MLLT3, EIF1B, SNX13, ATG4D, SLC45A4, CREBL2, DZIP1, MARCHF3, SRCAP, ZNRF2, BCLAF1, SEC31A, RAB17, HNRNPC, ATOSB, GSK3B, HPS1, CUL5, TFCP2, SLC20A2, MTIF3, NET1, PSMC5, BTG1, REPIN1, DAXX, PPP1R15B, SLMAP, HERPUD2, PRELID1, FBXL4, SMURF2, MGAT1, ARHGEF11, RSPRY1, FASTKD1, BMP4, URI1, TRIM62, FBXO5, IFRD1, HS3ST3B1, MAF1, HUWE1, IKZF5, PCSK7, PIK3R2, RNF41, ARHGEF9, SNRK, SIPA1L3, PPM1B, GEMIN6, MAN1A2, ZNF672, AGGF1, LZIC, CALM2, NBPF3, PCIF1, USP21, CCDC88A, PI4KB, ATF5, PTEN

Column: mmc6.txt--geneSymbol_nuORFdb
Caption: Supplemental Table S8
Genes (722): PKD1L2, EP400, COA1, ALG3, MBD1, DCAF13, NBPF1, SAMHD1, AKT1, XPR1, DOCK5, SDHD, ZNF740, SMOX, HAT1, DAXX, MRPL57, MFSD12, SPAST, CTTN, SAMD1, USP33, WBP1, SLC75A1, STKLD1, EXOSC3, ZBTB38, MYO9A, TMEM167A, RMDN1, SMC4, SIPA1L3, NEDD1, RPL13A, TIPARP, SUPT6H, EPHA3, CTCF, RPS8, POLD4, PSMC3IP, NKX2-5, RIN3, ASL, PLCG1, GABARAP, PCF11, PLS1, ITGB1BP1, ZMIZ1, LTBP4, HFE, MORF4L2, EIF4B, ZNF644, GATA3, H3C6, NSUN7, VAMP5, TAOK2, IARS1, TPRG1L, RAB2A, ISY1, ELP5, EIF3E, EPHB6, POPDC3, JADE2, KANTR, TRERF1, C5orf22, LPXN, PPP1R15B, POLD2, NR1D1, TFAP4, ZBTB4, LUZP1, H1-2, MCOLN1, DCLRE1C, BSCL2, TMEM117, SLC25A6, MLLT3, NET1, HUWE1, PDZD2, MAN1A2, BAIAP3, ABRACL, PLEKHG5, IFI44, RTEL1, CTSA, NSRP1, OAS2, GBP1, ITGB5, NUP43, LRRC42, BSDC1, PRRC2A, SDHB, URI1, CSNK2A1, LARS1, RBMS2, ACLY, TMEM14A, TNFSF10, KDM2A, HCFC1, ATOSB, BTG1, JOSD2, PSMA7, PSMB8, ZNF121, ASS1, SEL1L3, ENTPD4, PLEC, VEGFA, ELP1, RAB11FIP3, ADAT1, RAB5C, MED8, LSM14A, CORO1B, CYLD, FRMD4A, NFAT5, TIMMDC1, ADIPOR2, ZNRF2, GPANK1, LAMTOR1, RECQL, CEBPZ, BCL7B, ENDOV, CDK2, RHEB, SSR2, ATRAID, RPS11, RIPOR1, KAT6B, OGG1, LONRF3, EIF4G2, USB1, EDF1, NAA50, POLR2J3, SLC39A11, FHL2, TFIP11, DNAJB4, RBX1, CHMP1A, AGFG1, PLXNB2, RAI1, NFATC2, SKIC3, EDEM2, ZNF26, MED20, DCLRE1A, WNK1, SLC49A4, FBXL15, AP2S1, RPS12, LURAP1L, PNPLA2, PLEKHA1, FAH, TUBG1, ZDHHC5, BLZF1, PARD3, STAT1, NDC80, TFDP1, ODF2L, C2orf68, BLK, EIF1B, SLC25A14, CUTA, IFIH1, UBE2R2, C17orf75, SERF2, SLC25A32, PSMB4, OLA1, SYNRG, IQGAP3, KAT6A, STOML2, PRELID1, SMIM12, PSD3, TLNRD1, MTG2, CREBL2, EPS8, PDCD10, CTDSP2, PRRC2B, RASGRP3, PSMC5, HMCES, LYN, PDLIM5, DIXDC1, IFT122, VKORC1L1, KAT2B, ADPRM, MPHOSPH8, MFAP3, PITPNA, MCUR1, LMBR1, SNRK, ZNF146, CEBPB, SAP30L, M6PR, MRPS23, HIVEP1, PDP1, COX16, MCM7, FRAS1, B3GALNT2, MPG, DDX18, MLC1, TLK1, AKTIP, ATP6V1D, RUVBL2, CFLAR, PITPNC1, NBPF3, ACAD10, C2orf15, TCAIM, GSN, GOSR1, CTF1, ZBTB1, ITPKB, ITGB8, PARP12, KDM5C, MSMO1, CORO1C, TXNRD3, ZC3H11A, HARS2, SEC14L1, IRF7, PIP5K1A, ZNF514, MTMR14, AZI2, MGAT1, LONP1, PPP2CA, GLE1, PPIG, ANKRD11, FBXO5, SRRM3, TPCN2, CWF19L1, HSD17B4, PCID2, RMND5A, TBL1XR1, USP21, KLK6, TMEM219, SSH2, TGFA, ERF, SLC25A52, PIGP, SOX9, AURKA, TRAPPC4, SRSF7, EIF3M, RPS21, ATF6B, ERGIC3, RAB40C, HLTF, MTHFD2, TUBB, STK40, SLC45A4, RREB1, SLC20A2, RPL36AL, IFRD1, ELOVL1, PARP8, RNASEH2C, LDB1, ZFTRAF1, LGALS3BP, NCBP2, ERP29, RASAL3, ILKAP, RASSF8, NUDCD2, ZZZ3, ZNG1A, SNRPE, SLMAP, ATP2A3, ALCAM, AHDC1, RPL35, CDC123, PSPH, EIF1AX, NRDC, DYNLT1, UNC5CL, CEP350, CAMTA1, FDPS, TAOK3, ERCC8, MTERF1, TGIF1, HNRNPC, EMSY, PPIA, MEGF8, PMS2, NAA38, PCSK7, CLDN7, FKBP11, ARHGEF11, PLPP2, SLX4IP, SEC23A, THAP2, NPAT, ZNF524, N4BP2L2, RNF26, PIK3R2, OSBPL8, ELP6, MORF4L1, SLC41A1, DDX20, NOMO2, MAZ, ATG4D, BPNT1, SGMS1, TSTD2, BACH1, HM13, FXYD3, DDR1, HNRNPR, PNPLA4, ZNF568, IFRD2, LSR, SCARB2, LY6E, SMC3, GALNT3, GSK3B, HNRNPH3, DTYMK, TMUB2, POTEF, C11orf24, DYNLL2, LCA5L, HIP1, MAP3K13, COQ10B, SPHK1, CCDC88A, TNFRSF1A, WARS1, POLR2A, GANC, TMEM60, NIBAN1, CSNK1E, PTGR1, RCOR3, KEAP1, MAPRE2, TLR1, ZNF529, CLIC2, OAS1, YTHDF3, ERCC4, LZTS2, MAML3, MMP16, LZIC, WDR74, RPL41, IFIT1, CSNK2A3, WASHC5, PEAR1, GNPNAT1, MAN2C1, RPL10A, PPP5C, APBB2, CNBP, NECTIN2, TLE3, MOSPD2, PIGC, PTPN1, SUV39H2, ELOB, BMP2, TSLIG1, H2AC13, PAXIP1, NDUFC1, NAMPT, POC1B, MED17, IKZF5, SLC38A1, SLC25A5, AGGF1, ZNF322, MAPK6, STMP1, MICAL2, RAB18, GGPS1, SELENOW, NEK9, BTF3, PTPRS, GLCE, PCIF1, PIK3AP1, VCF1, ALKBH7, SH3PXD2A, NFE2L1, FBXO9, MARCHF3, CES2, RBM23, CISD3, RNF146, PITPNM2, SNRPD3, ATG5, PRMT5, SERINC1, GTF3A, FKRP, MAF1, RNASEK, EIF2B3, NCOA5, ZFP91, SLC25A37, ADGRF1, NLRC5, TMEM203, TRIOBP, FBRS, RB1CC1, SPRED1, BTAF1, NCOR1, PRR5, C6orf62, SPATS2L, RNF126, STRADA, PTAR1, RNF4, BRD3OS, ZNF875, STK16, DUS3L, HAPLN1, HNRNPH1, ITGAE, PCMTD2, HERPUD2, CCNC, CTHRC1, SEC31A, HELZ2, ATG13, KRT7, MRPL45, TMSB10, PHGDH, IQANK1, TCEAL4, SWI5, CTSL, UPF3B, RAB14, PI4KB, SRXN1, MATR3, FBXL4, USP53, PRIM1, CNIH4, MXRA8, ACTG1, LRRC61, BMP4, TRPM7, ISG20L2, ATF5, SRSF9, UGDH, SLC39A7, SLC25A40, RNFT2, XPO7, CREB3, ARMCX4, ERI3, MBD4, EIF5A, INTS14, BCL3, PSMG3, F3, SNX13, SEPTIN9, GLYATL1, ZNF672, TMEM106B, B4GALT5, ARHGEF19, PPM1B, CA11, CWC27, RPS14, ZNF266, TMEM168, DDX3X, TATDN1, BCLAF1, HOXC4, AIP, ZNF678, TMEM51, TMEM267, RPL27A, SRCAP, RPL9, TMED7-TICAM2, RETSAT, ZFYVE1, RAB17, CUL5, SLC37A1, CDC6, ADNP, BANP, ZNF174, PIGW, RELL1, TRIM38, SMC5, GEMIN6, PSMD7, TSNARE1, C18orf54, APP, TM9SF3, NFATC3, TFAP2B, MRPS6, ARMC10, ERCC6L2, ATM, PQBP1, NAT9, SLC50A1, TRPT1, MACIR, CWC15, CCSER1, HPGD, PTGES2, UBA2, AJUBA, WAC, MEGF6, PLCB1, CDH13, GMPS, PSME4, PTGES3, MTIF3, WDR48, NSD1, FAM193B, LAMTOR3, ZSCAN31, IL31RA, DCBLD2, CNPY2, GPAT4, XPO1, JMJD8, ARAF, LCN2, RGS3, RGMB, PPARD, ARHGEF9, VPS33A, PTPRF, UQCR11, NAV1, ABL1, TEN1, ENTPD6, AZIN1, RNF41, UGGT1, MANEAL, ITPRID2, HPS1, U2AF1, REPIN1, CALM2, NFRKB, KANSL2, PTPN13, RBMS1, PSMD2, POLR3K, OGDH, ITGB1, ERH, RPS6KA1, PI4K2B, VHL, QRICH1, NCDN, CHRNB1, PGM1, GATD1, DZIP1, CASP8, GFOD2, ATG9A, ASCC1, CTSB, ARHGAP5, ASPH, LAMC1, ZFP69B, ZDHHC20, HS3ST3B1, SYT14, PTEN, VANGL1, EIF4G3, TRIM62, RSAD2, ACAD9, NRIP1, PTBP3, ANKLE2, HMGN1, RSPRY1, TNFRSF11B, RPS15A, MYO1E, ANXA2, ZDHHC14, MLLT11, FASTKD2, SHOC2, CAPZA2, GAR1, RAD54L2, FASTKD1, CALHM2, PRKCZ, IGFBP4, RTL8A, PROSER3, GARRE1

Column: mmc8.txt--geneSymbol_smorf
Caption: Supplemental Table S10
Genes (85): MAPDA, PLPPR2, AZIN1, MAPKBP1, PRDM4, EIF4G3, BTG1, PEX2, MGAT1, MEGF9, FBXO5, DRAM2, WWP1, EEF1B2, PEAK1, KLHDC8B, PTEN, CCDC80, PCIF1, HNRNPC, SEC31A, A1BG, MORF4L2, ZNRF2, SRCAP, PTP4A2, GTF2H1, ATOSB, CUL5, SLC25A40, PI4KB, GEMIN6, CCDC88A, SAT1, CLCN3, HERPUD2, EIF5, FASTKD1, ARHGEF11, ZNF668, NUDT4, FBXL4, ATF5, CSGALNACT1, NUMB, NUDT3, NFE2L1, BCLAF1, MLLT3, THUMPD3, ZBTB17, FZD3, TEN1, TOR1AIP2, ANKH, PKIG, FAM174A, NBPF3, DEXI, FGF7, ATXN1L, PLOD3, NET1, ZNF146, CTBP1, ZNF317, WRN, REPIN1, SNRK, USP21, TMEM203, STARD7, IFRD1, CREBL2, MTIF3, SNX11, RNF130, NOP9, FNDC3A, TFCP2, ZFHX3, SIPA1L1, PLXNB2, MBNL1, TRIM62

Column: mmc8.txt--geneSymbol_nuORFdb
Caption: Supplemental Table S10
Genes (898): ZBTB41, THUMPD3, CPA2, BRAF, NIT2, GTF2H1, LRRC61, MMP24OS, VPS26C, ABCB5, ACE, PRR11, NCAM2, TMEM203, CDC50A, CTRL, ABI1, HFE, TMTC2, TRIB2, MKKS, MRPS6, TAF1B, NDC80, DNAJC11, LYRM7, BNIP2, DNAJB4, FGFR1, OLA1, CTBP1, NDUFB2, RNF26, AGBL3, TRPM7, C1R, HMGB2, ARHGEF9, MRS2, TOMM7, NCOR1, RAC1, JOSD2, KANSL2, MPHOSPH9, CACNA2D3, ADNP, SRSF9, ORMDL3, RTN4, PSMD5, ACTL6A, UAP1, CABIN1, TNFRSF1A, BTN3A1, PCIF1, SYNRG, BLTP2, PTP4A2, DGLUCY, ATG13, SLC11A2, FBXL4, LIMS2, CSGALNACT1, PLIN2, LRRC8D, VPS36, ALOX5, SHCBP1, CHAMP1, PTPN13, FLVCR2, PLSCR4, TAOK3, TIMM44, NDUFAF5, MICOS10, TMEM140, NR4A3, TNPO1, PLPPR2, TBXAS1, CDC42SE2, PSME4, C11orf24, PLEKHA3, TMEM60, ZNF32, ATG9A, NDUFA12, ZNF106, PSMD7, NBPF1, SLC49A4, ERCC4, SARM1, PLTP, IRF7, MXRA8, MLKL, IMPACT, CTSC, DRAM2, PEAK1, ATP2B1, TLNRD1, ANKH, GEMIN6, LSM14A, SS18L1, ACTR10, TTI2, LAMC1, SCARB2, TAFA5, TTPAL, CEBPZ, TRIM2, FRMD4B, MTMR14, NET1, SNRNP25, PHF23, TTC24, TUBB, BMP1, AOPEP, ATF5, CREB3, CHRNB1, FZD3, ZBED6, EDF1, PRPS1, TRIOBP, EXOSC7, MRPL44, SMC3, GTF2A2, VEZT, RPL7A, NAV1, BSDC1, TMEM219, EIF2D, MLLT3, KDELR1, TMPO, ZNF519, NBDY, HCFC1, STAMBP, CDH11, FHL2, TJP1, SLC25A14, HINT1, IL12RB2, PKIG, EEF2, RHEX, FTO, TFAP2A, SPRED1, SEC22C, MTMR11, NUDCD1, AZIN1, H3C6, GDPD5, THAP3, SLC31A2, TSTD2, WRN, VPS52, C2orf42, FAT1, ITGB1BP1, BTN3A2, SRCAP, TLR1, KLHL36, KCTD18, BCL2L1, USP53, HNRNPR, RGP1, ITGA1, ZNF311, RHNO1, CDC27, H2AZ1, ARAP1, FNDC3A, IFRD1, BSCL2, FBRS, CHMP1A, ESCO1, FBXL3, AZI2, TFB1M, ZNF559, RPS27L, BGN, SNRK, RNH1, FCGR2A, PMEL, FASTKD2, POLD4, FBXO11, SP3, ZKSCAN5, TCAIM, HPGD, FCF1, VPS29, SGMS1, DNAJB6, KIAA1328, PAPSS1, NPAT, DPP8, ALG3, DEK, FMN2, MTUS1, CWC15, LSM10, HDAC7, ABR, CABLES1, MAPK1, CENPX, ABHD16A, GTF3A, LIMS1, COL11A1, NUMB, B2M, EIF5, SLC39A9, NIN, ZBTB4, TRPM1, AP2S1, OXNAD1, SAT1, RAB23, ATXN1L, TASOR2, CDK12, NFX1, HCCS, KRABD4, ENTPD4, SCRN1, CD3E, FBXO25, PRDM4, BTAF1, DENR, CTDSP2, PRKD3, ITPRIPL2, CNTFR, PJVK, FEM1C, WNK1, TTC3, ZNF587B, ILF3, TBL1XR1, CCDC126, CLIC1, CIDEB, WNT10A, HOXD4, RSPRY1, GPR141, COX11, IFT81, MIS12, TWF2, MTG2, MAPDA, CALU, S100A4, TMCC1, RREB1, PIK3R5, KCNH2, MT1M, TRIM62, HNRNPC, GMPR2, WARS1, SNX11, FGF7, ABCA1, MRPL3, ZNF529, PLP2, SENP7, B4GALT1, MRPL24, TCEAL4, YEATS2, NUP43, OAT, SPARCL1, SUPT6H, BCLAF1, RTL8A, COMMD10, CMAS, WASHC5, P2RX5, CHD6, DAXX, ANKLE2, SMAD7, ODF2L, CUL5, GTPBP2, PGS1, HSPA9, BAG5, IFRD2, XPR1, LHFPL2, ARPC1A, TLN1, ZNF287, PTBP3, KDM2A, MANEA, AGO1, DMAC1, CUTA, LGALS8, TCF19, DNAJC16, CACYBP, SAMSN1, ATOSB, FCGR2C, NEDD1, CLK2, THOC7, SLX4, CIAO2A, STAT6, ABL1, ZZZ3, FAM193B, CCT6A, ANKRD28, KATNAL1, MTIF3, CMC2, RIN3, C6orf62, CCSER1, KIF2A, MRRF, H1-2, CSNK1E, ZDHHC5, SLC35H1, PI4KB, NRSN2, KTN1, ZNF568, PPP1R35, ZNF331, WDR72, SAMHD1, CHID1, DNAJC13, EIF4G2, ST3GAL6, LSR, IARS1, SFI1, VDAC2, NUDT4, ZNF286A, ANKRD11, PCGF5, FBXO5, IFT122, BBS4, SLIRP, SWI5, SPATA31E1, RPL36AL, AP1AR, TSN, ZNF260, PFN2, SNX5, WDR4, ZNF664, MTO1, RFX3, SKIC3, MGAT1, ZNF317, CDC26, FASTKD1, CLEC2B, COPS2, CASD1, SLC45A4, CAMTA1, REPIN1, ANXA2, DAAM1, ALCAM, RHOH, POLH, GNPTAB, SNX21, GASK1B, MAPKBP1, ZNG1E, PRRC2C, LBHD1, TOR3A, TBX3, POSTN, H1-0, TMEM167A, KARS1, UTP4, INPP4B, RAB10, NAP1L4, SLC39A7, RB1CC1, GBA1, TSNARE1, MAX, BIRC2, ZFP36L2, PHACTR1, CTSB, ALG14, HMGN1, SNUPN, PDGFD, CD59, ASCC1, ETV1, ZNRF2, HLA-DRB5, NPEPPS, IDH3A, PIGW, IMMP2L, LMBR1L, GBP1, DOCK10, DR1, OXLD1, ALKBH8, FBXO44, SRRD, TOB1, ZNF385A, LYN, ERCC6L2, RINT1, ZBTB17, CDK2, SRGAP2, RNASEK, ATXN1, CTNS, NSD1, MSANTD4, RUNX1, SLC75A1, ZNF524, SP110, PPP2R2A, ITGAL, ICAM2, PPM1K, CD44, C8orf82, TATDN2, PLS3, SUPT4H1, ARHGEF11, ELF1, CD28, WAC, USP21, APP, USP24, STMP1, ACAD11, IFI27, SMS, TAB2, LINGO1, CPN1, APOBEC3G, MAP3K13, ATP1B3, FOSL2, GABARAP, SGCB, RPL35, RMND5A, UBR2, PUM1, FRAS1, ARLN, GPBP1, NFKBIL1, TOR1AIP2, HLTF, ERFE, MREG, GORAB, NAA10, TOGARAM1, COL8A1, ZEB2, PTPN11, MBOAT7, NFE2L1, N4BP2L2, TRO, MOB1B, IL6R, POC1B, RETSAT, CD46, SSH1, SCAP, RNPS1, WSB1, ELOVL1, CNOT4, KEAP1, RPS8, WBP1, CCDC80, ZNF841, EMC9, CDC42, TBC1D10C, SDHB, MEGF8, IGSF9B, DEXI, ZHX1, PTPN4, PMS1, MOK, A1BG, NCOA7, RASGRP3, PI4K2B, BLZF1, SENP1, NRBF2, SEC31A, HCK, TNFAIP2, GLCE, OTUD7B, BEX3, CEBPB, SKA2, CLOCK, EVI2A, NEIL2, MBNL2, PCDHGA12, SYNE2, IGFBP4, PRR5, NBPF3, PRXL2B, EIF3E, UBA2, SIGLEC16, ZNF410, PRORP, MSRB3, PRR14, FHIP2B, PLOD3, LDLRAD4, HELZ2, ATG4A, SRRM2, SUMF1, LNPK, RAD17, SIPA1L1, NAGK, JMJD8, ZNF749, FAM174A, TUSC3, ZBED4, NRP2, PLPP2, E2F3, TMED10, EEF1B2, GAS7, SHOC2, C21orf91, MRPS5, POLDIP3, DDX18, PDE10A, DCUN1D4, CTSL, DENND2A, FBL, PCDH7, DHX33, MATR3, THAP5, CILK1, EIF1, ZNF394, MSMO1, FYB1, PHF6, ELP6, SSH2, FRMD4A, SHC4, FTSJ1, TMEM128, PSIP1, SEMA3D, MGAT4B, CARD16, FAM204A, ARIH1, RCBTB1, MMS22L, ERV3-1, BCL2, ARCN1, PTEN, AKT1S1, ITGAE, TM4SF1, NDUFC1, BCL7B, ZFHX3, TP53, DZANK1, BCL3, PCID2, PTGES3, TOP2A, ZMAT2, METTL23, CIMAP3, ATP11C, HAT1, AUP1, PQBP1, PSMG3, RELL1, TUBGCP6, GPRIN3, SMC4, FARSA, MYLK, COA1, DCTD, SMARCAL1, TULP4, UPF3A, PRKCZ, TANK, MBOAT1, ZNF550, ADPRM, MPG, IL18, CYREN, POLR2D, FXYD3, WDFY1, TMX2, HERPUD2, BMPR1A, ZMYND8, PEX2, BCL2A1, HEATR1, DUSP4, EPS8, DICER1, NIPA2, FURIN, SPHK1, KLHDC8B, ZFP91, NLGN1, CTNNB1, NUDT6, THEM4, TYROBP, MTFR2, PLXNB2, BTG1, CACNB3, FOXRED2, WWP1, VDAC3, TAF13, LOXL3, DDX3X, ZNF540, PSMB8, CSAG2, ATL3, ZNF418, DTX3, API5, SZRD1, RGS3, MAP7D1, COL1A2, OSBPL8, MDM2, ZNF668, MEGF9, SAP30L, EIF1B, ZNF408, RAB29, POLR2A, ISL2, B3GNT2, PROSER3, ZFR, PARP12, CLCN3, HYPK, SMG5, ZC3H11A, NSA2, HIF1A, THAP2, CHM, MMADHC, BMF, MRPS18B, RNASE1, ATG4B, EFTUD2, EEF1AKMT2, PCF11, DYRK1A, KRABD5, CNIH4, FUCA2, ATP6V1D, GARRE1, VEGFA, RAB27A, ZNF146, TMEM9B, MANEAL, CALHM2, CHTOP, EIF4G3, C12orf76, TGIF1, KAT6A, NAA38, ITGB5, TEN1, CD36, NVL, CCNC, SLC24A1, APOBEC3F, MORF4L2, TMEM131, LIPA, POPDC3, CEP19, FDPS, RPS15A, CSGALNACT2, CREBL2, TRMU, BAMBI, DUSP10, SERINC3, SLA2, ZNF26, RAB1A, TM2D2, ERI2, RTP4, SLC25A5, FCGR3A, STARD7, DLST, POLR2K, EAF2, TEX14, PTPRM, PRKRIP1, NR3C1, PLEKHA1, STK4, MCC, ATG5, EIF4G1, PLSCR1, HLA-DMA, ASF1A, OGDH, SMAD1, RNF130, AP3M1, PRRC2B, TGFBR3L, RGS5, DERL3, FARP2, SELENOW, CCDC12, ZNF75D, PRMT2, TBCK, MAP2K2, CCDC88A, TSLIG1, FUT8, MAPK6, NDUFA5, TMED7-TICAM2, KCTD20, ATP6V1G1, GLUL, CAPN5, NRAS, NUDT3, CSNK2A1, PDCD10, IST1, PTRH2, MBNL1, MORF4L1, HNRNPLL, GABPB1, SARAF, TMEM14A, RBM23, SGSH, AP3S1, SLC25A40, SERPINB6, SFXN4, SIRAL1, ADGRB3, EMC6, QRICH1, KCTD1, FAH, RTF2, CHIC1, LDLRAD3, LRRC41, SMOX, TOPBP1, ZFAND6, MFF, DCAF16, GREM1, C17orf75, SSR2, TMEM106C, IWS1, ARFIP2
